Gene lists read by software from the paper's tables and supplementary files (Rummagene). Names were converted to human gene symbols, whatever the organism studied; row order is not kept.

Genes (37): CXCR4, EOMES, PTPRC, GZMM, LYST, GIMAP7, HCST, GZMA, SAMD3, CCL5, ITGB2, GZMK, GZMB, CD8A, DTHD1, TNFSF9, IFNG, CCL4, NKG7, SH2D1A, KLRG1, CD8B, CMC1, CRTAM, APOBEC3G, CTSW, DUSP2, CD81, LYAR, TUBA4A, S100A10, CST7, ZEB2, ARPC5L, CCL4L2, GZMH, LITAF
Column: pnas.2501167122.sd06.xlsx-Dataset_S5-Dataset_S5_Customised_gene_signatures_for_T_cell_phenotypes

Genes (28): HLA-C, TGFB1, BLNK, IFNG, GZMA, CST7, PRF1, CCL3, FASLG, APOBEC3C, CSF1, TNF, NKG7, KLRK1, ZEB2, KLRG1, KLRF1, GZMK, GZMB, GZMH, LYST, CCL5, ITGAM, CD8B, B2M, GNLY, CD8A, CCL4
Column: pnas.2501167122.sd06.xlsx-Dataset_S5-Unnamed_1

Genes (43): NCR1, FCRL6, CTSW, C1orf56, CXCL1, KLRD1, CD247, ID2, FCER1G, KLRK1, IFNG, IL2RA, IRF4, KLRC3, KLRC4, CCL4, CD244, KLRF1, NKG7, KLRB1, FCGR3A, TNFAIP3, CCL5, KLRC2, CD3D, SIGLEC7, HOPX, CCL3, PRF1, NCAM1, ZEB2, KIR3DL2, GNLY, IL18RAP, NCR2, LYZ, EGR2, KIR2DL3, PTPN4, KLRC1, CD160, NCR3, IL2RB
Column: pnas.2501167122.sd06.xlsx-Dataset_S5-Unnamed_2

Genes (25): CCL4, NKG7, KLRK1, EGR2, KLRC2, CD8B, SIGLEC7, CD3D, LYZ, CXCL1, GNLY, ZEB2, KLRD1, NCAM1, NCR2, CD8A, KLRF1, FCER1G, FCGR3A, C1orf56, IRF4, IL2RA, CCL3, NCR3, NCR1
Column: pnas.2501167122.sd06.xlsx-Dataset_S5-Unnamed_3

Genes (28): ZFP36L1, HSP90AA1, SLC2A3, HSPH1, HSPA6, UBC, ZFP36, BAG3, CALU, DNAJB1, EGR1, IER2, HSPB1, FOS, NFKBIA, JUN, RGS2, ZFAND2A, HSPA1A, HSP90B1, HSP90AB1, DUSP1, HIF1A, HSPA1B, JUNB, FOSB, NFKBIZ, SOCS3
Column: pnas.2501167122.sd06.xlsx-Dataset_S5-Unnamed_4

Paper: PMC12318230
